Paper: PMC12745360
Gene lists read by software from the paper's tables and supplementary files (Rummagene). Names were converted to human gene symbols, whatever the organism studied; row order is not kept.

Column: JCTH-13-1019.nxml-Table_1-Genes
Genes (5): CXCL11, CXCL9, CXCL10, B2M, GAPDH
